Paper: PMC9886283 (part 171 of 238)
Gene lists read by software from the paper's tables and supplementary files (Rummagene). Names were converted to human gene symbols, whatever the organism studied; row order is not kept.

Column: Table1.XLSX-target_module_dn_symbol-Unnamed_128
Caption: Click here for additional data file
Genes (2454): A2M AAGAB AASDHPPT ABCA3 ABCA6 ABCB6 ABCD1 ABCF2 ABCF3 ABCG4 ABHD10 ABLIM3 ABTB2 ACAT1 ACBD3 ACHE ACKR3 ACKR4 ACLY ACO1 ACOT11 ACOT13 ACOT9 ACP3 ACP6 ACSBG1 ACSL4 ACTN1 ACTN4 ACTR10 ACTR3B ACTR8 ACVR1 ACVR2A ACVRL1 ACYP1 ACYP2 ADA2 ADAM11 ADAM22 ADAMTS8 ADAMTSL4 ADD2 ADGRG2 ADH1A ADI1 ADK ADM ADNP ADPGK AFF1 AFG3L2 AGA AGGF1 AGO3 AGPAT5 AGRN AHCY AHCYL1 AHDC1 AIDA AK2 AK5 AKAP10 AKAP5 AKAP6 AKAP7 AKAP8 AKIRIN1 AKR1B1 AKR1B10 AKT1 AKTIP ALAS1 ALDH18A1 ALDH2 ALDH3B1 ALDH4A1 ALDH7A1 ALDH9A1 ALDOA ALG6 ALG8 ALKBH4 ALOXE3 AMBRA1 AMD1 AMDHD2 AMIGO2 AMPD3 AMZ2 ANAPC1 ANAPC2 ANAPC5 ANGEL1 ANK1 ANKLE2 ANKRD12 ANKRD36 ANO2 ANP32A ANP32B ANP32E ANXA2 ANXA5 AOC2 AP1S2 AP3M2 AP4E1 AP4M1 AP4S1 AP5Z1 APBA2 APBB3 APC APEH APEX1 API5 APIP APLNR APLP2 APOBR APOO APOOL APPBP2 APPL2 APRT APTX AREG ARF1 ARFIP2 ARG2 ARHGAP22 ARHGAP25 ARHGAP35 ARHGAP4 ARHGEF1 ARHGEF10 ARHGEF10L ARHGEF15 ARHGEF3 ARIH2 ARK2N ARL1 ARL14 ARL2 ARL4A ARL4C ARMC6 ARMC9 ARMCX6 ARPC1A ARPC1B ARPC4 ARPC5 ARPC5L ARPP19 ART4 ASB8 ASCC3 ASF1B ASIC2 ASL ASNS ASPM ASS1 ATF1 ATF2 ATF3 ATF5 ATG13 ATMIN ATN1 ATOX1 ATP13A3 ATP1B1 ATP1B3 ATP2A2 ATP2A3 ATP5F1A ATP5F1D ATP5F1E ATP5MC2 ATP6AP2 ATP6V0B ATP6V0D1 ATP6V0E1 ATP6V0E2 ATP6V1G1 ATP8B2 ATXN1 AURKB AVL9 AVPR1A AXL B2M B3GALT2 B4GALT7 B4GAT1 BAALC BACE2 BAD BANF1 BASP1 BBOF1 BBOX1 BBS9 BBX BCAT1 BCL11A BCL11B BCL2L13 BCL2L2 BCL7B BCLAF1 BCR BCS1L BDH2 BEND5 BEST1 BET1L BEX3 BFAR BFSP1 BHLHE40 BICDL1 BICRA BIN1 BIRC5 BLCAP BLMH BLTP2 BLVRA BLVRB BMS1 BNIP3L BOP1 BORA BRD3 BRD8 BRF2 BRIX1 BRMS1 BSPRY BST2 BTBD1 BTG2 BTN2A1 BTN3A2 BUB1 BUD23 BZW1 C10orf88 C11orf21 C11orf24 C12orf43 C17orf75 C1D C1QB C1S C1orf159 C1orf174 C1orf50 C1orf54 C2CD3 C2CD5 C5orf15 C6orf62 C7 C8orf33 CA6 CAB39 CAB39L CACNA1C CACNA1D CACNA1I CACNA2D1 CACNG2 CACNG3 CADM3 CALM3 CALU CAMK1 CAMKV CAMSAP1 CANX CAP1 CAP2 CAPN11 CAPN15 CAPNS1 CARD10 CARD14 CARM1 CASC3 CASP1 CASP3 CASP4 CASP8 CASS4 CBFB CBLC CBR1 CBR3 CBX4 CBX7 CCDC134 CCDC170 CCDC181 CCDC28B CCDC57 CCDC6 CCDC81 CCDC9 CCDC92 CCL22 CCN2 CCNA2 CCNB2 CCNC CCND3 CCNE2 CCNF CCNG1 CCNJL CCNO CCR5 CCT2 CCT3 CCT5 CD151 CD180 CD209 CD22 CD2BP2 CD320 CD33 CD34 CD4 CD40 CD44 CD46 CD5 CD52 CD59 CD63 CD68 CD81 CD84 CD86 CD8A CDC123 CDC14A CDC20 CDC23 CDC25A CDC25B CDC25C CDC42 CDC5L CDC6 CDCA3 CDCA4 CDCA8 CDH8 CDK11A CDK16 CDK19 CDK2AP1 CDK2AP2 CDK5R2 CDK6 CDK7 CDKAL1 CDKL1 CDKN1A CDKN1B CDS2 CDT1 CELF1 CELSR1 CEMIP2 CEP131 CEP250 CEP57 CEP97 CERK CETN2 CFAP20 CFAP44 CFAP46 CFAP69 CHAC1 CHD5 CHEK1 CHEK2 CHERP CHFR CHKB CHL1 CHML CHMP3 CHMP4A CHMP7 CHORDC1 CHP2 CHRDL1 CHTOP CIAPIN1 CIC CIRBP CKAP2 CKMT2 CKS1B CKS2 CLASP2 CLASRP CLCN2 CLDN10 CLDN11 CLDN5 CLEC10A CLEC5A CLIC2 CLINT1 CLK2 CLK3 CLK4 CLMN CLN3 CLPTM1 CLTC CMA1 CMC2 CMPK1 CNDP2 CNIH1 CNIH4 CNNM1 CNNM2 CNOT4 CNPY2 CNR2 CNTN1 CNTNAP2 COA1 COASY COBLL1 COG2 COG4 COG7 COIL COL5A3 COL8A1 COMMD10 COMMD3 COMMD4 COMMD8 COPA COPB1 COPB2 COPG1 COPZ1 COQ2 CORO1A COTL1 COX11 COX15 COX5A COX6B1 COX6C COX7B COX8A CPA4 CPE CPEB1 CPLX2 CPSF1 CPSF6 CPT1A CRABP1 CRHBP CRK CRTAP CRY1 CRYL1 CRYZ CSE1L CSF1 CSF2RA CSGALNACT2 CSNK1E CSNK2A2 CSPP1 CSRP1 CST3 CSTPP1 CTBP1 CTC1 CTCF CTF1 CTH CTNNBIP1 CTNND1 CTNS CTPS1 CTR9 CTSB CTSS CUEDC1 CUEDC2 CUL2 CUL4B CUL9 CUX2 CXADR CXCL12 CXCL14 CXXC1 CYBA CYC1 CYP2R1 CYTH2 DALRD3 DAPK1 DAZAP1 DBF4B DCAF4 DCK DCLK1 DCP1A DCPH1 DCTD DCTN3 DCUN1D1 DCUN1D4 DCX DCXR DDB1 DDB2 DDHD2 DDIT4 DDT DDX1 DDX18 DDX21 DDX27 DDX42 DDX54 DDX56 DECR2 DEF6 DENND1B DENND1C DENND4C DENR DEPP1 DERL1 DESI1 DHCR24 DHCR7 DHDDS DHFR DHRS7 DHX15 DHX29 DHX57 DICER1 DIP2A DIP2C DLAT DLD DLG4 DLGAP1 DLGAP5 DLK2 DLST DMAC2 DMTN DNA2 DNAAF2 DNAH17 DNAI4 DNAJA1 DNAJA3 DNAJB5 DNAJC11 DNAJC2 DNAJC28 DNAJC7 DNAJC8 DNAJC9 DNM1L DNMT1 DNMT3A DNMT3B DNPH1 DNTTIP2 DONSON DOP1B DPAGT1 DPF2 DPH5 DPP8 DPYSL2 DPYSL3 DRG1 DRG2 DTL DUS1L DUS4L DUSP11 DUSP3 DUSP5 DUT DXO DYNC1H1 DYNC2LI1 DYNLL1 DYNLT3 DZANK1 E2F1 E2F4 EBF2 EBP ECE1 ECH1 ECHS1 ECI2 ECM1 ECSIT EDA EDC3 EDF1 EDIL3 EEF1A1 EEF1A2 EEF1B2 EFCAB11 EFCAB14 EFCC1 EFNA1 EFS EGR4 EHD1 EHD2 EHD4 EHF EIF1 EIF2AK3 EIF3B EIF3K EIF4A1 EIF4A3 EIF4E EIF4EBP1 EIF5 EIF5A2 ELAC2 ELAVL1 ELAVL3 ELF1 ELF5 ELOA ELOB ELOVL6 EMC1 EMC8 EMILIN1 EML2 EML3 ENC1 ENO1 ENOPH1 ENOSF1 ENPP1 ENPP4 ENTREP1 ENTREP3 EPB41L2 EPB41L3 EPB41L4A EPB41L5 EPHB1 EPHX2 EPM2A EPRS1 EPS8 ERAP1 ERBB3 ERBB4 ERCC2 ERCC5 ERCC8 ERI3 ERICH1 ERLIN1 ERN1 ERP29 ESR2 ESYT1 ETFB EWSR1 EXO1 EXOC7 EXOSC4 EXOSC5 EXOSC8 EXOSC9 EXT1 EXT2 EXTL2 EYA4 EZH2 F12 FAAH FABP5 FABP7 FADS1 FAH FAIM FAM111A FAM114A1 FAM117A FAM124B FAM131A FAM174C FAM193A FAM216A FAM222B FANCG FANCI FANCL FASN FASTKD2 FAT2 FAU FBL FBLN1 FBRS FBXL12 FBXL6 FBXO2 FBXO42 FBXO7 FBXO9 FBXW2 FCER1G FCGR2B FDFT1 FEN1 FFAR3 FGD2 FGF1 FGFR2 FGR FHOD3 FIBP FICD FJX1 FKBP14 FKBP1A FKBP3 FLCN FLT3LG FMOD FN3KRP FNBP1 FNBP4 FOXI1 FOXM1 FOXO4 FRY FRYL FUCA1 FUS FUT1 FUT8 G3BP1 GAB1 GABBR1 GABRA1 GABRA2 GABRA4 GABRA5 GABRD GADD45GIP1 GAL3ST1 GAL3ST4 GALC GALK2 GALNS GALNT1 GALNT12 GALNT14 GALT GAN GAPVD1 GAR1 GAS2L1 GATB GATD3 GCAT GCC1 GCDH GCN1 GDAP2 GDE1 GDF15 GDI1 GDI2 GEMIN4 GET1 GET3 GFPT1 GFUS GGA2 GGH GIN1 GINS1 GJA1 GJC2 GLA GLB1L2 GLG1 GLO1 GLRX2 GLRX3 GLUD2 GM2A GMDS GMPR2 GNA11 GNA13 GNA14 GNAI2 GNAQ GNAS GNL2 GNRH1 GNS GOLGA1 GOLPH3L GON4L GOSR2 GOT2 GPALPP1 GPATCH2L GPC1 GPC5 GPD1L GPHN GPLD1 GPM6B GPN1 GPN3 GPR132 GPR157 GPR161 GPR162 GPR3 GPR65 GPX3 GRAMD1B GRAP2 GRB7 GRIA1 GRIK1 GRIK4 GRIN1 GRK3 GRM5 GRPEL1 GRSF1 GRWD1 GSK3B GSTA4 GSTM3 GSTP1 GTF2E2 GTF2F2 GTF2H5 GTF3A GTF3C2 GTF3C4 GTPBP8 GTSE1 GUF1 GYG2 H2AC25 H2AX H2AZ1 H2BC11 H2BC12 H2BC21 HAAO HACD3 HAPLN2 HAS1 HAUS4 HAX1 HBS1L HCLS1 HDAC1 HDAC11 HDAC6 HDAC9 HDDC2 HDGF HEATR3 HECTD3 HEG1 HERC3 HERC4 HES2 HFE HIF3A HIGD2A HIVEP2 HK2 HLA-C HLA-DMB HLTF HMBS HMG20B HMGB1 HMGCL HMMR HMOX1 HNRNPD HNRNPDL HNRNPH1 HNRNPK HNRNPM HNRNPR HOXA2 HOXA3 HOXB2 HOXB5 HP1BP3 HPCAL1 HPF1 HPS4 HPSE HS2ST1 HSD17B10 HSD17B11 HSD17B4 HSD17B7 HSDL2 HSF1 HSP90AA1 HSP90AB1 HSPA14 HSPA1A HSPA4 HSPA5 HSPA8 HSPB1 HSPB3 HSPD1 HSPE1 HTATSF1 HTN3 HTR2A HTRA2 HUS1 IARS2 IBTK ICE1 IDH2 IDI1 IDO1 IDS IER2 IER5 IFITM2 IFITM3 IFRD2 IFT140 IGF1R IGFBP4 IGSF3 IGSF9B IKZF1 IKZF3 IL10 IL10RA IL15RA IL17RA IL17RB IL18R1 IL1B IL24 IL36R IL36RN IL6ST ILK ILKAP IMP3 IMPA2 IMPDH2 INCENP ING2 ING4 INPP1 INPP5A INPP5J INSIG1 INSIG2 INSL3 INTS3 INTS7 IPCEF1 IPO7 IQGAP1 IQGAP2 IQSEC2 IRAK1 IRF6 IRF9 IRS2 ITGA1 ITGA8 ITGA9 ITGAE ITGB1BP2 ITGB3BP ITGB5 ITM2C ITPKC ITPR2 ITSN2 JARID2 JCAD JCHAIN JHY JMJD6 JPT1 JTB KALRN KAT6A KAZALD1 KAZN KBTBD4 KCNA1 KCNA5 KCND1 KCND2 KCNE4 KCNH2 KCNJ3 KCNJ8 KCNJ9 KCNK2 KCNMB1 KCNMB3 KCNMB4 KCNN3 KCNN4 KCNV1 KCTD13 KCTD15 KCTD3 KDELR2 KDELR3 KDM3A KDM7A KERA KHDRBS1 KIAA0232 KIAA0319 KIAA0586 KIDINS220 KIF11 KIF14 KIF15 KIF1C KIF20A KIF4A KIFAP3 KIFBP KIRREL1 KLF3 KLF8 KLHL21 KLHL23 KLHL36 KLK1 KMO KPNA1 KPNA2 KRT14 KRT31 KRT37 KRT7 KRT9 KTN1 L1CAM L3MBTL1 LACTB2 LAIR1 LAMB4 LAMC1 LAMP1 LAMP2 LAMP5 LAMTOR2 LAP3 LAPTM5 LARP7 LASP1 LBP LBR LEPR LGALS3BP LGR5 LIAS LIG1 LILRA4 LILRA5 LILRB1 LIMK2 LIPE LLGL2 LMAN2 LMCD1 LPAR3 LPGAT1 LPIN2 LPXN LRCH4 LRIG2 LRP1 LRP10 LRP12 LRRC17 LRRC59 LRRTM4 LSM1 LSM3 LSM4 LSM5 LSM6 LSM7 LSS LST1 LTBP3 LUC7L3 LY6G5C LY6G6C LY6H LY75 LYPLA1 LYZ LZTS1 MACF1 MACO1 MACROH2A1 MAD1L1 MADD MAGED1 MAGEL2 MAK16 MAP2K3 MAP3K10 MAP3K4 MAP3K7CL MAP6D1 MAP7D3 MAPK6 MAPK7 MAPK8IP2 MAPKAPK2 MAPRE3 MARF1 MARK1 MAT2B MATR3 MAU2 MAZ MBD1 MBNL1 MBTD1 MCM2 MCM3 MCM4 MCM5 MCM6 MCMBP MCPH1 MCRS1 MCTS1 MCUR1 MDH1 MDM2 MDN1 ME1 MED20 MED24 MED7 MEGF6 MEN1 MEST MET METAP1 METRN METTL1 METTL17 METTL18 METTL22 METTL9 MFNG MFSD1 MGAT1 MGAT2 MGAT3 MGST2 MGST3 MICA MICALL1 MICALL2 MIF MINDY2 MINK1 MKI67 MKNK1 MKNK2 MKRN1 MKRN2 MLEC MLH3 MMACHC MMP24 MMP27 MOAP1 MOB1A MOB3B MOBP MOCS1 MOCS2 MOCS3 MOSPD1 MOSPD3 MPG MPHOSPH6 MPI MPPED2 MPRIP MPZL1 MREG MRFAP1L1 MRM2 MRPL12 MRPL17 MRPL20 MRPL23 MRPL24 MRPL28 MRPL35 MRPL4 MRPL49 MRPL58 MRPS12 MRPS16 MRPS2 MRPS27 MRPS31 MRPS34 MRTFA MRTO4 MSRA MT1M MT2A MTCH2 MTCL1 MTERF3 MTHFD1 MTHFD2 MTHFD2L MTHFSD MTMR6 MTNAP1 MTRF1 MTUS1 MVK MX2 MXD4 MYBL2 MYBPH MYC MYCBP MYD88 MYF5 MYH11 MYL12A MYL12B MYL9 MYLK3 MYO1D MYO5A MYO6 MZF1 N4BP2L1 N4BP3 NAAA NAB2 NABP1 NACA NACAD NAE1 NAGA NAGLU NAIP NAP1L4 NBR1 NCAM1 NCAPD2 NCAPD3 NCAPG NCAPH NCF2 NCK2 NCOR1 NCOR2 NCR3 NDC80 NDOR1 NDP NDRG2 NDUFA10 NDUFA3 NDUFB11 NDUFB2 NDUFB7 NDUFC1 NDUFS6 NDUFS7 NDUFS8 NEB NECAB3 NEDD4 NEDD4L NEFM NEIL3 NEK7 NELFCD NENF NET1 NEU3 NFATC4 NFE2 NFIC NFIL3 NFKB1 NFKBIA NHERF1 NHERF2 NHP2 NID2 NINL NIPSNAP3B NISCH NIT2 NKAPD1 NKRF NLGN1 NLK NMD3 NOAZFP NOCT NOL8 NOLC1 NOP16 NOP56 NOSIP NOTCH2 NOTCH4 NPC2 NPDC1 NPHP4 NPIPA1 NPIPB3 NPM3 NPRL3 NPY NQO2 NR0B2 NR2F2 NR6A1 NRBF2 NRDC NRDE2 NRIP3 NSDHL NSG2 NSMAF NSUN5 NT5C2 NT5DC2 NTAN1 NUCKS1 NUDCD3 NUDT6 NUMB NUP160 NUP188 NUP210 NUP37 NUP62 NUP85 NUP88 NUSAP1 NXF3 OCEL1 ODC1 OGA OGDHL OGFOD2 OGFOD3 OGG1 OGN OIP5 OLA1 OLFML3 OPRL1 OR12D3 ORAI3 ORC1 ORC2 ORC5 ORM1 ORMDL2 OSBP2 OSBPL10 OSBPL11 OSBPL2 OSR2 OTUD3 OVOL1 OVOL2 OXA1L OXSR1 P2RX4 P3H2 P3H4 P4HA2 PACC1 PAFAH1B3 PAFAH2 PAICS PAK4 PAN2 PANK4 PARM1 PARN PARP1 PARP11 PARP2 PATJ PATZ1 PAX3 PBXIP1 PCBP2 PCCB PCDHB6 PCGF1 PCIF1 PCLAF PCM1 PCMT1 PCNA PCOLCE PCP4 PCSK1N PCSK2 PCTP PCYOX1L PCYT1B PDCD10 PDCD11 PDCD5 PDCD6IP PDE1B PDE4A PDE4B PDE7B PDGFB PDGFRL PDHA1 PDHB PDHX PDLIM2 PDLIM3 PDS5B PDZRN3 PDZRN4 PEBP1 PECR PEG10 PELI1 PELI2 PES1 PEX10 PEX3 PFAS PFDN1 PFDN2 PFDN4 PFKFB2 PFKL PFKP PFN1 PGAP1 PGD PGGHG PGM1 PGM5 PHACTR1 PHB1 PHB2 PHF20L1 PHF7 PHGDH PHIP PHKB PHLDA1 PHTF2 PHYH PIGH PIGO PIK3CD PIP4K2B PIPOX PJA2 PKD2 PKM PKN2 PLA2G5 PLA2G6 PLAA PLAAT4 PLAUR PLCB1 PLCB4 PLCG1 PLCL2 PLEC PLEKHA4 PLEKHG3 PLEKHG6 PLEKHM1 PLEKHO1 PLEKHO2 PLIN3 PLK1 PLOD3 PLPP2 PLPP3 PLPPR4 PLS1 PLSCR4 PLXNA1 PML PMM1 PMM2 PMPCA PNISR PNKP PNMA1 PNMA2 PNP PNPLA2 PNPLA6 PNPO PNRC1 PODXL POGZ POLA2 POLE3 POLR1C POLR2B POLR2G POLR3C POLR3D POMP PPA1 PPA2 PPAT PPCS PPFIBP1 PPIF PPIH PPM1E PPM1H PPME1 PPP1CA PPP1CC PPP1R11 PPP1R37 PPP1R8 PPP1R9A PPP2R2A PPP2R2B PPP2R3A PPP2R3C PPP2R5C PPP2R5D PPP2R5E PPP3CA PPP3CB PPP6R1 PPP6R2 PPP6R3 PRAF2 PRC1 PRCP PRDM2 PRDX1 PRDX4 PRF1 PRKAA1 PRKAB2 PRKACA PRKAG1 PRKAR2A PRKCZ PRKDC PRKN PRKRIP1 PRKX PRMT5 PROSER1 PRPF18 PRPF31 PRPSAP2 PRR13 PRRG4 PRSS16 PRSS21 PRSS23 PRSS53 PRUNE1 PRUNE2 PSD4 PSKH1 PSMA3 PSMA4 PSMB3 PSMB7 PSMC1 PSMC4 PSMC6 PSMD1 PSMD4 PSMD6 PSMD7 PSMD9 PSME2 PSME3 PSME4 PSMG1 PSMG2 PSTPIP2 PTBP3 PTGDS PTGES3 PTGIS PTK2 PTMA PTN PTP4A2 PTPN12 PTPN14 PTPN22 PTPN7 PTPRG PTPRH PTPRK PTPRO PTPRU PTPRZ1 PTTG1 PUF60 PUM3 PUS7 PWP1 PXN PYCARD PYGB PYGL PYGO1 PYROXD1 QRICH1 R3HCC1L RAB11A RAB11FIP3 RAB17 RAB25 RAB26 RAB2A RAB36 RAB3A RAB4B RAB5C RABAC1 RABGAP1L RABGGTA RABGGTB RACGAP1 RAD23A RAD9A RAE1 RAF1 RALA RALGPS1 RALY RAMP1 RAN RANBP6 RAP1GAP2 RAP2A RARRES2 RASA2 RASAL1 RASGRF1 RASL12 RASSF7 RBBP8 RBCK1 RBM15 RBM23 RBM34 RBM41 RBMS1 RBMS2 RBPJ RCHY1 RCN2 RDH11 REEP1 REM1 RENBP RER1 REST REV3L RFC2 RFPL2 RFX5 RGP1 RGS1 RGS13 RGS9 RHBDL1 RHCE RHOA RHOBTB3 RHOT2 RIBC2 RIDA RIPK1 RIT2 RMDN3 RMND5A RNASE1 RNASEH1 RNASEH2A RNASEL RND3 RNF10 RNF11 RNF121 RNF122 RNF125 RNF128 RNF13 RNF141 RNF167 RNF216 RNF6 RNF8 RNMT RNPEP RNPS1 RORC RPA1 RPGRIP1L RPL15 RPL19 RPL23A RPL26L1 RPL27 RPL27A RPL3 RPL31 RPL32 RPL35 RPL35A RPL36 RPL36AL RPL38 RPLP1 RPLP2 RPP30 RPRD2 RPS15A RPS19 RPS2 RPS21 RPS23 RPS24 RPS27 RPS27L RPS3A RPS4Y1 RPS6 RPS6KA4 RPS7 RPSA RPUSD2 RRAGA RRAGB RRBP1 RRM1 RRM2 RRP15 RRP7A RRP9 RRS1 RSBN1 RTL8C RTN2 RTN3 RTP4 RTRAF RUFY3 RUVBL1 RUVBL2 RWDD2B RXRG RYK S100A11 S100A6 S100A8 S100P S100PBP S1PR5 SAC3D1 SACK1E SACM1L SACS SAP130 SAR1A SARAF SBNO2 SBSPON SCAMP2 SCAMP3 SCAMP4 SCAMP5 SCAND1 SCARB2 SCARF1 SCG2 SCGN SCML2 SCN2B SCN3A SCO2 SCP2 SCRG1 SCRN3 SCYL2 SCYL3 SDHB SEC11A SEC13 SEC14L5 SEC23B SEC24A SEC24B SEC61B SEC63 SECISBP2L SELENOT SEMA3B SEMA6A SENP3 SENP6 SENP7 SEPHS1 SERBP1 SERF2 SERINC3 SERP1 SERPINA7 SERPINB6 SERPINB8 SET SETD2 SETDB1 SEZ6L2 SF1 SF3B3 SFSWAP SFXN1 SGCG SGK2 SGSM3 SH2B2 SH2D2A SH3BP2 SH3BP5 SH3GLB1 SHLD2 SHMT1 SHQ1 SHROOM2 SIDT2 SIGLEC8 SIRPA SIT1 SIVA1 SIX2 SKIC3 SKIC8 SKP1 SLC11A2 SLC12A6 SLC12A7 SLC14A2 SLC15A3 SLC19A2 SLC1A5 SLC22A5 SLC24A1 SLC25A10 SLC25A11 SLC25A24 SLC25A3 SLC25A37 SLC25A4 SLC25A44 SLC25A46 SLC25A5 SLC26A6 SLC2A1 SLC2A10 SLC30A9 SLC35A1 SLC35B1 SLC36A1 SLC37A1 SLC38A1 SLC38A2 SLC39A1 SLC3A2 SLC44A4 SLC47A1 SLC4A3 SLC52A1 SLC67A2 SLC6A1 SLC6A12 SLC6A13 SLC6A8 SLC75A1 SLC7A1 SLC7A6 SLC8A1 SLC8A2 SLC9A6 SLCO1A2 SLCO3A1 SLIRP SLITRK3 SLPI SMARCAL1 SMARCC1 SMARCE1 SMC2 SMC4 SMG5 SMIM7 SMPDL3B SMS SMYD5 SNAI2 SNAPC2 SNPH SNRNP25 SNRPA SNRPB SNRPB2 SNRPC SNRPD1 SNRPE SNRPF SNRPG SNW1 SNX10 SNX13 SNX17 SNX7 SOCS1 SOCS7 SOD1 SORD SOWAHC SOX12 SOX13 SOX18 SOX4 SPAG5 SPAG7 SPARCL1 SPATA20 SPATA7 SPATS2L SPC25 SPCS1 SPDEF SPDL1 SPEN SPHK2 SPINK5 SPOCK3 SPON2 SPRED2 SPRYD7 SPTBN2 SPTBN5 SPX SQLE SQSTM1 SRGAP3 SRM SRP54 SRP72 SRPK1 SRRD SRRM1 SRRT SRSF11 SRSF5 SRSF6 SS18L2 SSBP1 SSR1 SSR3 SSRP1 ST13 ST3GAL1 ST3GAL4 STAMBP STAP2 STARD7 STAT1 STAT4 STAT6 STIL STK24 STK38 STMN1 STN1 STOML2 STUB1 STX11 STX17 STX4 STXBP1 STXBP5L STYK1 SUB1 SUGCT SULF1 SUMO3 SUN1 SUN2 SUPT16H SUPT3H SUPT7L SUPV3L1 SURF1 SUSD5 SUZ12 SYN1 SYNC SYNGR1 SYNGR2 SYNRG SYP SYPL1 SZRD1 TAB2 TACC2 TACC3 TACSTD2 TAF10 TAF1A TAF1B TAF1C TAF1D TAF4B TAF9B TAGLN3 TAL1 TALDO1 TANC2 TARBP2 TARS2 TASOR TASP1 TBC1D10B TBC1D15 TBC1D16 TBC1D2 TBC1D4 TBCB TBL1X TBL2 TBP TBPL1 TBX1 TCEA1 TCEA2 TCEAL2 TCEAL4 TCF12 TCL1A TCN1 TCTN3 TDG TEAD3 TECR TEF TEFM TENM4 TENT4A TESC TESK1 TET3 TEX2 TEX261 TEX264 TFAP2C TFB2M TFDP1 TFF3 TFPI TGFB3 TGM2 THAP3 THSD7A THTPA THY1 TIA1 TIE1 TIMELESS TIMM10 TIMM13 TIMM17A TIMM9 TIMP2 TIMP4 TINAGL1 TIPARP TIPIN TJP3 TK1 TK2 TKFC TLCD3A TLE1 TLN2 TLR3 TM6SF1 TM9SF3 TMC5 TMC6 TMCC1 TMCO1 TMED1 TMED3 TMED9 TMEM106B TMEM106C TMEM109 TMEM11 TMEM123 TMEM147 TMEM151B TMEM158 TMEM185B TMEM204 TMEM222 TMEM223 TMEM258 TMEM267 TMEM35A TMEM39A TMEM50A TMEM80 TMEM94 TMLHE TMSB10 TMT1A TMX1 TNFRSF10D TNFRSF11A TNFRSF12A TNIP1 TNKS TNNI3 TNNI3K TNPO1 TNRC6B TNS1 TNS4 TOE1 TOMM20 TOMM34 TOMM40 TOMM70 TOP2A TOP2B TOP3B TOX4 TP53BP1 TPCN1 TPI1 TPX2 TRAF3 TRAF4 TRAIP TRAM2 TRANK1 TRAP1 TRAPPC11 TRAPPC14 TRAPPC2 TRAPPC6A TRAPPC8 TREM2 TREX2 TRIAP1 TRIB1 TRIB3 TRIM15 TRIM26 TRIM28 TRIM37 TRIM52 TRIM68 TRIM9 TRMT1 TRMT13 TRO TRPC4 TRPM1 TSC1 TSC2 TSC22D1 TSHZ2 TSKS TSPAN13 TSPAN3 TSPAN4 TSPAN6 TSPO TSR1 TTBK2 TTF2 TTI2 TTLL1 TUBB TUBB6 TUBG1 TUBGCP2 TULP4 TWF1 TXN TXN2 TXNDC9 TXNRD1 TYMP TYMS TYR U2AF1 U2SURP UBA2 UBA52 UBE2A UBE2C UBE2G2 UBE2I UBE2L3 UBE2M UBE2N UBE2Q1 UBE2S UBE2V2 UBE3B UBE3C UBL4A UCHL3 UCP2 UEVLD UFD1 UFSP2 UGDH UIMC1 UMPS UNC13A UNC93A UNC93B1 UPF3A UPF3B UPP1 UQCR10 UQCR11 UQCRC1 UQCRFS1 UQCRQ URB2 URI1 USB1 USF2 USO1 USP1 USP14 USP22 USP25 USP27X USP7 USP8 UTP25 VAC14 VAMP1 VAMP5 VANGL1 VAPA VAT1 VBP1 VCL VCPIP1 VDAC1 VEGFA VEGFD VGLL4 VIPAS39 VPS26A VPS33A VPS35L VPS45 VPS4A VPS52 VRK1 WASHC3 WASHC4 WASHC5 WBP4 WDR12 WDR13 WDR33 WDR43 WDR70 WDR74 WDR76 WEE1 WHR1 WHRN WIPF2 WIZ WNT6 WRAP53 WSB1 WSCD1 WWTR1 XPO1 XPO6 XPO7 XPOT YBX1 YBX3 YEATS4 YES1 YIPF4 YKT6 YME1L1 YPEL5 YTHDF1 YWHAB YWHAE ZAP70 ZBTB17 ZBTB22 ZBTB33 ZBTB38 ZBTB43 ZBTB7B ZC3H4 ZC3H7A ZCCHC14 ZCCHC8 ZDHHC11 ZFP36L1 ZFP64 ZFPM2 ZFYVE26 ZHX3 ZKSCAN3 ZKSCAN5 ZMAT5 ZMPSTE24 ZMYM5 ZMYND10 ZMYND11 ZNF107 ZNF112 ZNF132 ZNF135 ZNF174 ZNF212 ZNF250 ZNF273 ZNF276 ZNF337 ZNF34 ZNF35 ZNF350 ZNF391 ZNF415 ZNF423 ZNF428 ZNF44 ZNF440 ZNF484 ZNF500 ZNF506 ZNF532 ZNF544 ZNF550 ZNF574 ZNF593 ZNF667 ZNF668 ZNF688 ZNF764 ZNF771 ZRSR2 ZW10 ZWINT ZXDC
